Paper: PMC11383830
Gene lists read by software from the paper's tables and supplementary files (Rummagene). Names were converted to human gene symbols, whatever the organism studied; row order is not kept.

Column: jciinsight-9-177523-s190.xlsx-Sheet1-Unnamed_4
Genes (50): ALCAM, ANGPT1, AR, BDNF, CCL1, CCL19, CCL2, CCL20, CCL27, CCL5, CCL7, CSF1, CXCL10, CXCL11, CXCL16, CXCL5, CXCL9, DKK1, EGF, FGF4, GDF15, GDNF, HGF, ICAM1, IFNL1, IFNL2, IGFBP1, IGFBP3, IGFBP4, IGFBP6, IL10, IL11, IL4, IL6, IL6R, IL7, IL9, KITLG, LIF, LYVE1, MIF, PF4, PROK1, SCARB2, SERPINE1, SPP1, TIMP1, TNFRSF11B, TNFRSF21, TNFSF14

Column: jciinsight-9-177523-s191.xlsx-Sheet1-AXL
Genes (24): CCL20, CCL3, CXCL10, CXCL11, CXCL12, CXCL8, CXCL9, DKK1, FST, GDF15, IFNL1, IFNL2, IGFBP6, IL11, IL6ST, IL9, INHBA, MIF, PDGFA, PPBP, SCARB2, SERPINE1, SIGLEC5, VEGFC

Column: jciinsight-9-177523-s193.xlsx-Figure_4C-CXCL10
Genes (6): CXCL11, CXCL8, IFNL1, IFNL2, IL9, MIF
